Paper: PMC11972414
Gene lists read by software from the paper's tables and supplementary files (Rummagene). Names were converted to human gene symbols, whatever the organism studied; row order is not kept.

Column: 41467_2025_58636_MOESM4_ESM.xlsx-Figure_3e-Unnamed_2
Genes (10): MRPL10 MRPL19 MRPL2 MRPL28 MRPL35 MRPL37 MRPL42 MRPL49 MRPS18A MRPS2

Column: 41467_2025_58636_MOESM4_ESM.xlsx-Figure_3e-Unnamed_10
Genes (10): GADD45GIP1 HARS1 MRPL14 MRPL28 MRPL37 MRPL42 MRPL54 MRPS16 MRPS18A MRPS27

Column: 41467_2025_58636_MOESM4_ESM.xlsx-Figure_3f-Unnamed_2
Genes (10): ATP13A2 GPX1 HM13 LONP1 NAGLU PYCR1 SESN2 SIRT2 SLC25A24 SLC7A11

Column: 41467_2025_58636_MOESM4_ESM.xlsx-Figure_3f-Unnamed_10
Genes (10): ATF4 ETV5 GPX1 HSPA1B NFE2L2 PNPT1 PRKAA1 SETX SLC25A24 SLC7A11
